Paper: PMC8904486
Gene lists read by software from the paper's tables and supplementary files (Rummagene). Names were converted to human gene symbols, whatever the organism studied; row order is not kept.

Column: 42003_2022_3149_MOESM7_ESM.xlsx-indel_frequency-Target_name; 42003_2022_3149_MOESM7_ESM.xlsx-C-to-T_substitution_frequency-Target_name; 42003_2022_3149_MOESM4_ESM.xlsx-Supplementary_data_1-Target_name; 42003_2022_3149_MOESM5_ESM.xlsx-Supplementary_data_2-Target_name
Caption: Supplementary Data 4
Genes (12): EMX1, CAMTA1, MTOR, DYRK1A, GRIN2B, CASZ1, MECP2, CFAP74, TNFRSF1B, PTEN, DHRS3, CTNNBIP1
